Gene lists read by software from the paper's tables and supplementary files (Rummagene). Names were converted to human gene symbols, whatever the organism studied; row order is not kept.

Genes (49): AKT1, BCHE, CCK, CCKBR, CCNA1, CCNA2, CCNB1, CCND1, CCNE1, CCNE2, CCNH, CDC25A, CDC6, CDK2, CDK4, CDKN1A, CDKN1B, CDKN3, CKS1B, CXCL8, FFAR1, FFAR2, FFAR3, FOXO1, FOXO3, GCG, GLP1R, GPR68, GSK3B, HBG2, HSP90AA1, HTR2A, ILK, MDM2, MTOR, NOS3, PCNA, PTAFR, PTEN, PTGER1, RB1, RBL1, RICTOR, SKP2, SLC5A8, TAC1, TBXA2R, TP53, TRIO
Column: datasheet1.xlsx-Table_S1-Table_S1_butyrate-related_genes
Caption: Click here for additional data file

Genes (45): AKT1, BCHE, CCK, CCKBR, CCNA1, CCNA2, CCNB1, CCND1, CCNE1, CCNE2, CCNH, CDC25A, CDC6, CDK2, CDK4, CDKN1A, CDKN1B, CKS1B, CXCL8, FFAR1, FFAR2, FFAR3, FOXO1, FOXO3, GCG, GLP1R, GPR68, GSK3B, HSP90AA1, HTR2A, ILK, MTOR, NOS3, PCNA, PTAFR, PTEN, PTGER1, RB1, RBL1, RICTOR, SKP2, TAC1, TBXA2R, TP53, TRIO
Column: datasheet1.xlsx-Table_S1-Unnamed_1
Caption: Click here for additional data file

Genes (203): ACAN, ACE, ADAM10, ADAM15, ADAM8, ADAMTS14, ADAMTS4, ADAMTS5, ADIPOQ, AGER, ALOX15, ANP32A, APOA1, APOB, ASPN, B2M, BAG1, BCL2L1, BGLAP, BMP4, BMP5, BMP7, CALCA, CALM1, CALM2, CCL11, CCL20, CCL21, CCL5, CCN4, CCN6, CCR6, CD247, CD53, CHGA, CHI3L1, CILP, CNR1, CNR2, COL10A1, COL11A2, COL1A1, COL2A1, COL9A1, COL9A2, COMP, CRP, CRYAB, CTSB, CTSS, CXCL12, CXCL13, CXCL8, CYBA, CYP19A1, DCN, DDR2, DIO2, DIO3, DKK1, EDN1, EFEMP2, EFNB2, ELAVL1, ELF3, ENG, EPAS1, EPHB4, ESR1, ESR2, FAP, FAS, FASLG, FHL2, FPR2, FRZB, FZD5, GDF5, GHR, GRP, HAPLN1, HDAC1, HES5, HFE, HHIP, HIF1A, HLA-G, HMGB1, HMOX1, HPSE, HSPA5, HTRA1, IKBKB, IKBKE, IL10, IL12B, IL17A, IL1A, IL1B, IL1R1, IL1RN, IL4R, IL6, IL6R, IL7, ITGAM, ITGB2, JAG1, KCNIP3, KCNJ5, KCTD13, KL, LCN2, LEP, LPAR1, LRCH1, LRP5, MAF, MAPK1, MAPK14, MAPK3, MATN1, MATN3, MAZ, MCF2L, MGP, MMP1, MMP13, MMP2, MMP3, MMP9, NAMPT, NFKB1, NLRP3, NME8, NOS2, NOTCH1, NR1D1, P4HA1, P4HA2, PADI4, PEPD, PITX1, PLA2G4A, PLAU, PON1, PPARG, PRDX5, PRG4, PRKCD, PRKCZ, PTGDS, PTGER4, PTGES, PTGS1, PTGS2, PTPN1, RBFOX1, RHOB, S100A11, SDC4, SERPINE1, SIRT1, SLC2A1, SMAD3, SMURF2, SOD2, SOX9, SPON1, SPP1, SULF1, SULF2, TAC1, TACR1, TGFB1, TGFBR2, TGFBR3, TIA1, TIMP1, TIMP2, TIMP4, TMSB4X, TNF, TNFAIP3, TNFAIP6, TNFRSF11B, TNFRSF1B, TNFSF11, TNFSF14, TPI1, TPSAB1, TRAPPC2, TRIB3, TRPV1, UCMA, UFC1, UNC5B, UNC5C, VDR, VEGFA, VIM, XCL2, ZFP36
Column: datasheet1.xlsx-Table_S3-Table_S3_OA-related_genes
Caption: Click here for additional data file

Paper: PMC8062861
